Paper: PMC6662703
Source: Rummagene, which extracts columns of genes from supplementary tables. Genes are given as human symbols even where the study used another organism, and not in the table's order.

Column: 41419_2019_1801_MOESM1_ESM.docx-2-hugo
Caption: were sensitive to BCL-2-inhibition with half maximal effective concentrations (EC50) in the nanomolar range (RS4;**1**)  Supplementary data
Genes (28): AGFG1 ARG2 BTF3L4 CALM3 CDC42SE2 CEP350 CMTM6 DMAC2 EBP FAM76A GTF3C4 HNRNPH1 INHBC KIF2C KMT5A LARP4B ORAI3 PIK3CG PSMB4 RAP1GDS1 RPL37A TRAM1 TRIOBP UBE2B UBE2I UBXN6 WTAP ZBTB3

Column: 41419_2019_1801_MOESM1_ESM.docx-2-hugo_1
Caption: were sensitive to BCL-2-inhibition with half maximal effective concentrations (EC50) in the nanomolar range (RS4;**1**)  Supplementary data
Genes (17): ATRX CREBZF DCAKD DDX3X DNASE1 FAM193B HIBADH HNRNPH1 HSPA9 MDM4 MRPL39 NONO OGT PPP4R3A PRPF39 REV3L STYX
